Gene lists read by software from the paper's tables and supplementary files (Rummagene). Names were converted to human gene symbols, whatever the organism studied; row order is not kept.

Genes (16): IL18 IL13 PPBP IL2 CCL2 IL4 PF4 CCL11 IFNG IL6 CRP IL10 TNF CCL4 NGF VEGFA
Column: 41398_2019_Article_570.nxml--Factor

Genes (21): IL6 IL17A IL4 IL18 CCL5 PPBP CCL3 IL10 VEGFA CCL11 NGF CCL2 IL2 CCL4 TNF CRP PF4 IL5 IFNG IL13 TGFB1
Column: 41398_2019_570_MOESM4_ESM.xlsx-S2-Supplementary_Table_S2_Effect_Size_Sample_Size_and_Statistical_Information_of_Well-Powered_Meta-analyses_of_Individual_IRFs
Caption: Supplementary Table S2 -original Excel

Paper: PMC6751188
